Gene lists read by software from the paper's tables and supplementary files (Rummagene). Names were converted to human gene symbols, whatever the organism studied; row order is not kept.

Genes (7): C2 C3 C4A C5 C6 DIO2 DIO3
Column: main.nxml-Table_1-Drying_methody; main.nxml-Table_2-Drying_methody; mmc2.docx-0-Drying_methods_and_Pretreatments

Paper: PMC10825429
